Source: Rummagene, which extracts columns of genes from supplementary tables. Genes are given as human symbols even where the study used another organism, and not in the table's order.

Genes (6): RUNX2, GAPDH, BMP2, SPP1, TNFRSF11B, BGLAP
Column: mmc1.pdf-0-Genes

Paper: PMC12398864
